Paper: PMC4486648
Gene lists read by software from the paper's tables and supplementary files (Rummagene). Names were converted to human gene symbols, whatever the organism studied; row order is not kept.

Column: mp201528a.nxml--Gene
Caption: will examine each of the other top targets in further detail. In addition, in **Table 3**  Results of schizophrenia clinical trials for targets listed in Tables 1 and 2CACNA1C/CACNB2CACNA1ICHRM4CHRNA3/CHRNB4GRIA1GRIN2AGRM3
Genes (5): GRIN2A, CACNA1I, GRM3, GRIA1, CHRM4
